Source: Rummagene, which extracts columns of genes from supplementary tables. Genes are given as human symbols even where the study used another organism, and not in the table's order.

Genes (28): AADAT, ACYP2, ATXN1, CACNA1A, CD1B, CEP170, CLDN10, COL24A1, DACT2, DCTN4, DGKB, FBN2, FBXL7, JPH3, NALF1, OSBP2, PCDH15, PRKCE, RCSD1, RFX7, SLC14A2, SLC22A10, SLC35F3, SLIT3, SYCP1, TMEM229B, TSPAN2, ZCCHC14
Column: pgen.1011952.s002.xlsx-Ark1-Gene

Genes (11): CDCA2, FBN2, JPH3, NPTX2, NYAP2, SPACA7, SRGN, TBC1D7, ZCCHC14, ZNF507, ZNF516
Column: pgen.1011952.s002.xlsx-Ark1-Nearest_gene_s

Genes (5): ACTB, DPP10, KLHL1, RNF216, SAMD8
Column: pgen.1011952.s003.xlsx-Ark1-Unnamed_1

Genes (7): ACTB, CLVS2, GHR, MAD2L1, RNF216, TMEM247, VRK2
Column: pgen.1011952.s003.xlsx-Ark1-Unnamed_2

Paper: PMC12680335
